Paper: PMC13005612
Source: Rummagene, which extracts columns of genes from supplementary tables. Genes are given as human symbols even where the study used another organism, and not in the table's order.

Column: peerj-14-20985-s008.xlsx-Table_S9_string_interactions_sh-Unnamed_1
Genes (9): CALML3, CALML4, CALML5, CALML6, CAMK1D, CDC123, CREB1, DCX, NOS3
